Paper: PMC2909898 (part 2 of 2)
Source: Rummagene, which extracts columns of genes from supplementary tables. Genes are given as human symbols even where the study used another organism, and not in the table's order.

Column: pone.0011780.s002.xls-Folha1-Unnamed_25
Genes (618): ABCA1 ABCB9 ABHD17B ABHD6 ACOT11 ACVR1 ACVR2A ADAM19 ADAMTS6 ADAMTSL3 ADCY3 ADCY6 ADD3 ADGRG6 ADGRL2 ADORA2B AFF4 AFG3L2 AGO2 AGPAT3 AK2 AKIRIN1 AKIRIN2 ALG9 AMMECR1L AMOTL2 ANK1 ANK2 ANK3 ANKRD17 ANTXR2 AP1G1 APAF1 APBA2 APC APPBP2 AQP11 ARFGEF1 ARHGAP12 ARHGEF7 ARID1B ARID2 ARL4D ARMC8 ARPP19 ARRDC4 ASIC1 ATOH7 ATP11C ATP23 ATP2B1 ATP6V1A ATRX ATXN10 B4GALT3 BAG2 BAHD1 BCL3 BCOR BCORL1 BEND3 BEX3 BMAL1 BMI1 BMPR1A BMPR2 BNIP3L BRSK1 BTG1 BTG2 C1GALT1 C1orf21 C1orf52 CA10 CA12 CA7 CAB39 CABLES2 CABP1 CACNA2D3 CACNB2 CADM1 CALD1 CALM3 CALU CAMK2A CAMK2D CAMTA1 CAPN15 CAPZA1 CASC3 CBFA2T3 CBFB CBLB CCDC71 CCM2 CCNG1 CCNJ CCNK CD28 CD44 CDC25B CDC42 CDC42BPB CDH11 CDH24 CDH5 CDIP1 CDK18 CDK5R1 CDS1 CDYL CEMIP CFDP1 CHD7 CHRM1 CHST1 CHST2 CIPC CIT CLCN3 CLCN5 CLK2 CNOT7 CNR1 CNTNAP2 COL19A1 COLEC12 COLGALT2 CPD CPEB3 CPEB4 CREB1 CSDC2 CSF1 CSNK1D CSNK1G1 CSRNP1 CTDSP2 CYP1B1 CYP39A1 DCP2 DCUN1D4 DCX DKK2 DLL4 DMRT3 DNAJC13 DNAJC27 DOT1L DPY19L3 DPYD DTNA DUSP5 DVL2 DYRK1A E2F6 E2F7 EBF3 ECE2 EDAR EDEM3 EDNRA EDRF1 EFNA3 EGFR EHD3 ELAVL2 ELL2 ELMO1 EMID1 EN2 ENAH ENC1 EPB41L1 EPB41L4A EPHA4 EPHB2 ERG EVI5 EYA1 EYA4 FAM184A FAM222A FAM222B FAM78A FBXO30 FBXO33 FBXW7 FLRT2 FLRT3 FNDC3A FOSB FOXD2 FOXJ3 FOXN3 FOXO1 FOXP2 FOXP4 FRS3 FRYL FYN FZD4 FZD7 GABRB3 GALNT1 GALNT3 GALNT5 GALNT7 GATA2 GATA3 GCC2 GFPT2 GLRA2 GLTP GNAZ GNG12 GOLM1 GPAM GPD1L GRB2 GREM1 GSE1 GSPT1 GTF2I H2AZ1 H3-3B HAPLN1 HBEGF HCN4 HIP1 HIVEP2 HMGB3 HMGCR HNRNPF HORMAD2 HOXA10 HOXA13 HOXA5 HOXB3 HOXB5 HOXB8 HOXC11 HOXC6 HUNK HYCC1 HYCC2 ID1 ID2 ID4 IGF1 IKZF2 IL10 ING5 INPP5J IRF4 IRS1 ISL1 ITGA5 ITGB8 ITPKC ITSN2 JAZF1 JMJD1C KAT2B KBTBD8 KCNA1 KCNA6 KCNK2 KCTD4 KDM3A KHSRP KITLG KLF12 KLHDC3 KMT2A KMT5B KPNA3 KPNB1 KRAS LBH LCOR LHX8 LIFR LIMK1 LIMK2 LITAF LONRF1 LPAR6 LPIN1 LRBA LSM12 LYPD3 MAL2 MAN2A1 MANEAL MAP2K4 MAP2K7 MAP3K12 MAP3K14 MAPK14 MAPK7 MARCKS MATN3 MBNL2 MED13 MED13L MED14 MEIS2 MEPCE MFHAS1 MFSD2A MICU3 MIER3 MITF MMD MMP13 MOB1B MOSPD3 MSI1 MSTN MTMR4 MTSS2 MTURN MYCBP MYT1 NAA15 NAA50 NABP1 NAP1L3 NAP1L5 NAV1 NAV2 NCALD NCAM1 NCBP3 NCOA1 NCOA7 NDUFS4 NECAP1 NEDD4 NEK2 NEK6 NEO1 NEUROD6 NF1 NFASC NFE2L2 NFIB NFKBID NGFR NHLH2 NHS NKAPD1 NLK NOVA1 NPEPPS NPTX2 NR2F6 NR5A2 NRBF2 NREP NRIP1 NRK NRP2 NRXN1 NUP153 NXF1 NXT2 ONECUT2 ORC5 OTULIN OTX2 PAK6 PALM2AKAP2 PANK1 PAPPA PAQR9 PARD6B PDE3A PDE7B PDGFRA PDHX PDIA5 PDPK1 PDS5B PGAP1 PGM2L1 PHB1 PHF13 PHLPP2 PITPNM2 PKIA PKNOX2 PLAG1 PLAGL2 PLCL2 PLEKHH1 PLEKHH2 PLEKHJ1 PLK2 PLXND1 PNKD POGLUT1 POU3F2 PPARG PPIF PPM1E PPM1G PPME1 PPP1CC PPP3R1 PPP4C PRICKLE2 PRKCD PRKX PRR3 PRX PSMA1 PTGER4 PTGR3 PTPN3 PTPN9 PTPRT QKI RAB11FIP1 RAB11FIP2 RAB14 RALA RAP2C RARA RASSF5 RBBP5 RBFOX1 RCAN2 RELN REPS1 RGL2 RGPD5 RGS1 RGS6 RHOBTB1 RIMS4 RLIM RMND5A RND3 RNF111 RNF139 RNF141 RNF144A RNF38 RNGTT RO60 RPN1 RPN2 RPS6KA5 RPS6KB1 RUNDC3A RUNX1 RXRA RYBP SAMD10 SATB2 SCAF11 SCN1A SDC2 SEC24A SEMA3B SEMA4C SEMA4F SEMA6A SEMA6D SENP1 SEPTIN11 SERP1 SERTAD2 SETD5 SFRP1 SFSWAP SGMS1 SGPP1 SH2D3C SH3BGRL2 SH3GL3 SH3RF1 SHANK3 SLC1A2 SLC25A25 SLC27A4 SLC35A3 SLC35F1 SLC38A4 SLC39A11 SLC39A13 SLC5A3 SLC6A1 SLC6A6 SLC7A11 SLC8A1 SLCO5A1 SLITRK1 SMAD2 SMARCA1 SMOC2 SNAP25 SNN SNX10 SOCS4 SOCS6 SOWAHA SOX11 SP1 SP6 SP7 SPATA2 SPRY2 SPTY2D1 SREK1 SRGAP2 SRGAP3 SRRM2 SRSF1 SS18L1 SSRP1 ST14 ST6GALNAC3 STAG1 STARD7 STBD1 STIM2 STK39 STRBP STX16 STX6 SUCO SV2A SYDE1 SYT1 SZRD1 TAB2 TAB3 TAPT1 TARDBP TBR1 TBX5 TEAD1 TENT4A TGFBR1 THRB TLK2 TLNRD1 TMCC1 TMED5 TMEM25 TMEM266 TMEM9B TMSB10 TMTC2 TMUB1 TOP1 TOX TRAPPC8 TRIM23 TRIM44 TSC1 TSPYL5 TTC39A TTYH3 TXN2 UBASH3B UBE2F UBE2N UBE2NL UBE2Q1 UBE2V1 UBE2W UBE4A UBR1 UBR5 UNC13C UNC5D UNKL USF3 USP21 USP25 USP46 VANGL2 VAV3 VDAC3 VEGFB VGF VIP WASHC4 WDTC1 WEE1 WIPF2 WNT3A WSB1 YPEL3 YTHDF3 YWHAB ZBTB10 ZBTB18 ZBTB39 ZCCHC24 ZDHHC17 ZFHX3 ZFHX4 ZFP36 ZFP36L1 ZHX1 ZIC5 ZKSCAN2 ZNF385A ZNF579 ZNF608 ZNF800 ZZZ3

Column: pone.0011780.s002.xls-Folha1-Unnamed_27
Genes (366): ABCA1 ABCC5 ABCG4 ACIN1 ACTC1 ADAMTS1 ADAMTS5 ADGRB3 ADGRL3 AFF4 AHR ALS2 ANKRD28 AP1G1 APBB3 APLN APPBP2 ARF4 ARHGEF6 ARID1B ARID4B ARK2C ARRDC3 ATP1B1 ATP2B1 ATXN7L2 BAZ2A BCL11A BECN1 BHLHE41 BMP2 BNC2 BNIP2 BRD1 BRPF3 BTBD1 BTBD10 BTBD7 BTG1 BTG3 C8orf34 CAMK2A CAMTA1 CAPN7 CBLN4 CBX3 CCDC85A CCNG2 CCNT2 CD47 CD69 CDC37L1 CDK17 CDK5 CDON CELSR1 CEP97 CHD9 CIC CIT CLCN3 CLCN5 CMIP CNEP1R1 CNOT11 COL4A3 CPEB2 CPEB3 CPEB4 CPSF6 CRK CSMD3 CUL2 CUL4A DCHS1 DCUN1D4 DIAPH3 DIO2 DIPK2A DLG2 DNAJC25 DNAJC7 DSTYK DUSP2 E2F7 EFCAB14 EGLN3 EGR3 EIF4E3 EIF5A2 ELAVL2 ELAVL4 EMC4 EP300 EPAS1 ETV1 EXOC5 EYA4 FAM107B FAM131B FAM91A1 FBXL3 FBXO30 FBXO33 FCHO2 FGF13 FIGN FLRT2 FNDC3A FNDC3B FOS FOXJ2 FZD7 GAS7 GCH1 GLRA2 GOPC GPATCH8 GPM6A GPR88 GRM7 GRSF1 HAS3 HDAC3 HDAC4 HDLBP HECW2 HERPUD1 HIPK1 HIVEP2 HLTF HMGCLL1 HNRNPH3 HOXA13 HS2ST1 ID1 ID2 IGF1 IGF2BP3 IKZF2 JMJD1C JPT1 KCNJ3 KCNRG KIT KLF10 KLHL14 KLHL9 KMT5B KPNA4 LHFPL3 LHX8 LMX1A LRP12 LRP1B LRP2 LUZP2 MAML1 MAP4K4 MAPK14 MASTL MAT2B MBD2 MBD5 MBIP MCL1 MEA1 MED12L MED13 MED14 MED28 MEIS2 MGAT4B MGLL MIER3 MKLN1 MMP24 MPPED2 MSH6 MXI1 MYCN MYF5 MYO1C MYO1D NETO2 NFAT5 NFE2L2 NHLH2 NPAS4 NPAT NRP1 NTRK3 NUDT22 NUP58 ONECUT2 OSR1 OTUD4 OTX2 PAIP1 PAPOLB PAPPA PBX3 PCBP1 PCBP2 PCDH19 PCDH9 PCGF3 PDE4D PDGFRA PDIK1L PDS5B PHF6 PIP5K1B PLAGL2 PLEKHA3 PLXNA2 POPDC1 POU3F1 PPM1B PPM1G PPP1CB PPP3CA PRP4K PTPN4 PTPRD PUM2 PURA QKI RAB11A RAB11FIP5 RAB6B RAB8B RALGAPA1 RBM24 RC3H1 RCN2 RERG RETREG2 REV3L RFFL RGMA RHOA RHOQ RHOT1 RIC8B RIMS1 RNF128 ROBO1 RPS6KA3 RPS6KA4 RPS6KA5 RPS6KB1 RSF1 RTN1 RYBP SACS SCARB2 SCN1A SCN2A SCOC SDCBP SETD1A SETD2 SETD3 SGCD SGMS1 SH3KBP1 SHANK2 SIX4 SLAIN1 SLC12A2 SLC17A7 SLC18A2 SLC22A23 SLC25A27 SLC36A1 SLC4A4 SLC71A1 SLK SMAD2 SNX16 SNX6 SON SORBS1 SORT1 SOX11 SOX21 SOX5 SP2 SPCS2 SPEN SPOCK2 SPSB1 SPTBN1 SREBF1 SRF SRGAP3 SRI SSH2 ST8SIA2 STAG1 STAU1 STC1 STK35 SUN1 SURF4 SYNCRIP SYNJ1 TAF10 TAFA1 TANC1 TAOK2 TBC1D8B TBC1D9 TCF12 TEAD1 TGFBR2 TIAM1 TLE4 TMEM158 TMEM54 TNKS2 TOPORS TP53INP1 TPBG TRAM1 TRIM3 TRIM36 TRIP10 TRIP4 TRPC4AP TSC22D2 TUT4 TVP23B UBE2A UBE2D1 UBE4A UBL3 UBR1 UCHL3 ULK1 USP10 USP46 USP9X VANGL1 VGLL3 VMP1 VPS54 WDR26 WIPF1 WWP1 YTHDF3 ZBTB18 ZBTB41 ZBTB47 ZC3H12B ZCCHC14 ZDHHC17 ZFAND3 ZFP36 ZFPM2 ZFX ZFYVE21 ZNF275 ZNF512 ZNF664

Column: pone.0011780.s002.xls-Folha1-Unnamed_29
Genes (141): ACER3 ACTG1 ADAMTS5 ALKBH5 ALX4 ANKRD13C ARHGEF3 ATP2B2 ATXN1 ATXN7 BAHD1 BHLHE41 BNC2 C1orf21 C2orf42 CADM2 CAMTA1 CCDC6 CCKBR CDK19 CLCN4 CNOT6L CNR1 CORO1C DAZAP2 DHX40 DLG2 DOCK3 DYRK2 EPHA8 ERBB4 ESRP2 ETNK1 FBXO41 FEM1C FNBP1L FNDC3B FOXK2 GAS2 GIGYF1 GRM7 GSKIP HAPSTR1 HCN4 HIPK3 HLF HNRNPUL2 ID1 IP6K1 JOSD1 KAT6A KIAA2013 KLHL28 KLHL3 KMT2A KMT2C LEF1 LSM14A MAP2K4 MAP3K11 MAT2A MBNL2 MED13 MYT1L NALF2 NEK1 NEO1 NFIB NIT1 NKRF NSD3 NTNG1 OGA PARP8 PCDH10 PCDHA1 PCDHA10 PCDHA12 PCDHA13 PCDHA2 PCDHA3 PCDHA4 PCDHA5 PCDHA6 PCDHA7 PCDHA8 PCDHAC1 PCDHAC2 PFN2 PITPNM2 PPFIA2 PPME1 PPP1R14D PPP2R5E PPP3CA PRRX1 PTBP2 PTPN4 PTPRT PURB RARG RFX7 RNF38 RSBN1 RSBN1L RTN4RL1 SGMS1 SLC2A4 SMAD2 SOX11 SPOP STK3 STMN4 SYNDIG1 TAL1 TFDP2 TLN1 TMEM260 TMEM266 TNKS2 TNRC6B TP53INP1 TP53INP2 TRHDE TRIM2 TRIM3 TSC22D2 TUSC2 UBAP1 UBL3 USP46 USP47 VEZF1 XIAP ZC3H10 ZDHHC16 ZDHHC9 ZFP91 ZFR ZNF148 ZNF800

Column: pone.0011780.s002.xls-Folha1-Unnamed_31
Genes (369): ABCA1 ABCB7 ABTB3 ACSL4 ACVR1 ACVR2B ADAMTS18 ADAMTS5 ADCY2 ADGRF5 AGFG1 AGO1 AGO4 AKAP1 AKAP7 ANK2 AP1G1 AP4E1 AQP4 ARFGEF1 ARFIP1 ARHGAP20 ARHGAP21 ARHGEF12 ARHGEF17 ARK2C ARK2N ARL6IP1 ARL8B ARPP19 ARRDC3 ATG14 ATP2A2 ATP2B4 ATP6AP2 ATXN1 B4GALT2 B4GALT5 BACH2 BAZ2A BCL11A BCL2L11 BCL2L2 BCL7A BEST1 BLCAP BRPF1 BTAF1 BTBD10 BTBD3 C1GALT1 C6orf136 C6orf62 CAMK2A CAND1 CANX CCDC71 CCDC85A CCKBR CDC14A CDC25B CDC42BPB CDK13 CDK19 CDK5R1 CDKN1B CEP350 CERS5 CFL2 CGGBP1 CHD7 CHD9 CIT CLOCK CMTR1 CNOT6 CNTN4 COL2A1 CPD CPEB4 CREB3L2 CS CSF1 CUL5 CYB5R4 CYTH3 DCP2 DEDD DENND4C DHX15 DICER1 DLG2 DMXL1 DNAJA3 DNER DNMT1 DOCK3 DOCK6 DOCK9 DPP3 DPP4 DTNA DUSP1 DYNLL2 DYRK1A DYRK1B DYRK2 E2F3 E2F7 EFNB2 ELAPOR2 ELAVL2 ELF5 ELMO1 EMX2 EP300 EPAS1 EPG5 EPHA8 EPN2 EPS15 ERBB3 ERLIN1 ERRFI1 ESR1 ESRRG ETNK1 FAM13B FBN1 FBXL19 FBXO11 FBXO33 FMNL3 FMR1 FNBP1L FOSB FOXK2 GADD45A GAP43 GDF6 GMFB GPATCH8 GPM6A GPRC5B GTF2H1 HAS3 HECW2 HMGB3 HOXC8 HSP90B1 ID1 IGDCC4 IL13RA1 IL17RD INHBB INO80 ITGA11 ITGA5 ITGA9 ITGB8 ITPK1 ITSN2 JADE2 JPH3 KAT7 KCND3 KDM2B KDM6B KIAA1217 KITLG KLC2 KLF4 KLHL18 KMT2A KPNB1 LBR LENG8 LIMD2 LIN28A LMTK2 LRP4 LRP8 LRRC41 LRRC55 LSM14A LTBP1 MACIR MACROH2A1 MAF MAF1 MAFB MAP3K9 MAX MDFIC MDGA2 MECP2 MED12L MEOX2 MEX3C MGAT4A MIER1 MITF MLEC MLLT10 MMD MNT MOB1B MOSPD1 MPPED2 MTF1 MTSS2 MYBL1 NAA15 NBEA NCAM1 NCOA1 NDST1 NECTIN1 NFAT5 NHS NLK NME7 NOG NOVA1 NPEPL1 NPTX1 NR2C2AP NRP1 NSD2 NT5C3A OSBPL11 OTUD4 OTX1 OTX2 PBXIP1 PCDH10 PDIA3 PDK4 PHACTR2 PHAF1 PHF20 PHF3 PICALM PIK3R3 PLAA PNPLA6 POU3F2 POU4F2 PPARGC1A PPFIA2 PPP1CB PPP1R10 PPP1R12A PPP1R9B PPP6R1 PRICKLE2 PRKAA1 PRKAG2 PTEN PTGR3 PTPRD PTPRM PURB PWWP3B QKI RAB12 RAB34 RAB35 RALBP1 RBM24 RELCH RFX7 RGMA RICTOR RLIM RMND5A RNF217 RNF38 RNF44 ROBO1 ROBO2 ROCK1 RORB RPS6KA5 RSBN1L RUNX2 RXFP2 RYBP SBF2 SCAF11 SESTD1 SGMS1 SIRT7 SIX4 SKP1 SLC24A3 SLC2A1 SLC39A13 SLF2 SMAD2 SMARCD1 SMS SNN SNPH SNX27 SOX11 SOX5 SPRY3 SRSF11 SSR1 ST8SIA3 STARD13 STRADB STXBP5 SULF1 SYNJ1 SYT1 SZRD1 TAF4 TBL1XR1 TEAD1 TENT2 TFRC TGFA TGIF2 TMED7 TMEM127 TMEM237 TMEM266 TMEM63B TMEM9B TMSB10 TMSB4X TNPO3 TNRC6A TNRC6B TNXB TOMM70 TRAK2 TRIM2 TRPS1 TSPOAP1 TXNIP UBE2D1 UBE2W UBR1 UCP3 USP32 USP33 USP47 USP48 USP6 WDR20 WDR82 WNT1 WNT10B XPO4 YPEL3 YWHAB ZBTB18 ZBTB8A ZCCHC2 ZDHHC17 ZDHHC7 ZFHX3 ZFPM2 ZNF217 ZNF618 ZNRF1

Column: pone.0011780.s002.xls-Folha1-Unnamed_33
Genes (396): ABCA1 ABHD3 ABRAXAS2 ACAD9 ACTL6A ADAM9 AEBP2 AGFG2 AGO1 AK2 ALKBH5 ALX4 ANAPC16 ANK2 ANKRD13C ANO6 APP ARHGAP24 ARHGEF17 ARHGEF18 ARID4A ARID4B ASF1A ASXL2 ATAD2 ATF6B ATP2B2 ATP2C1 ATXN1 BAHD1 BAMBI BCL11A BCL11B BCL2L11 BCL6 BLCAP BLOC1S5 BNC2 BRMS1L BTG1 C2CD2 CADM2 CAMK2N1 CAMTA1 CCDC88A CCND1 CCND2 CCNJ CDCA7 CDK19 CDK2 CELF2 CERS6 CFL2 CLCN4 CNOT6 COL23A1 CORO2B CPEB2 CREB5 CRIM1 CRK CRTC2 CXCR4 CYP26B1 DAZAP2 DCAF6 DCUN1D1 DDHD1 DERL2 DHX40 DIAPH2 DKK1 DMTF1 DNAJA2 DNAJC27 DPP8 DPYSL5 DRD1 DUSP2 DYRK2 E2F5 E2F7 ECT2 EDNRB ELAVL2 EMSY EPAS1 EPHA2 ERBB4 ESR1 FAM117A FAM13C FBXO11 FBXO41 FEM1C FGD5 FGF19 FGF9 FLT1 FNDC3A FNDC3B FOXF2 FOXJ2 FOXJ3 FOXL2 GABPB2 GATAD2B GIGYF1 GLCE GLIS3 GNB5 HAPSTR1 HBP1 HDAC4 HIC2 HIF1AN HIPK3 HIVEP2 HLF HNRNPH3 HNRNPUL1 HNRNPUL2 ID1 IGF1R IGF2BP1 IKZF2 INHBB INO80 INTS6 IP6K1 IQSEC2 IRF2 ITGB4 ITGB8 JAZF1 JOSD1 JPT1 JRKL KAT2B KAT6A KBTBD2 KBTBD8 KCNA1 KCND2 KCNMA1 KDM1B KDM2A KIF26B KIF3B KLF12 KLF13 KLHL18 KLHL28 KLHL3 KMT2A KMT2C KMT5B KPNA1 KPNA2 LAMP2 LATS2 LCLAT1 LCOR LEF1 LEFTY1 LEFTY2 LHX6 LHX8 LMO3 LUC7L2 LYPD6 MAML1 MAP1B MAP3K11 MAP3K14 MAPK9 MBNL2 MCCD1 MCL1 MECP2 MED12L MEF2C MFAP3L MIER3 MINK1 MKRN1 MMP24 MNT MPC1 MRPS25 MTF1 MTMR3 MTMR4 MTUS1 MYCN MYLK MYRF MYT1L NALF2 NAPEPLD NCOA7 NEK9 NELFE NEO1 NEUROD1 NEUROD6 NFIA NFIB NFYA NPAS3 NR2C2 NR2F2 NR4A2 NR4A3 NTN4 NUFIP2 OPCML ORMDL3 OSBPL8 OTUD4 OXR1 PAK5 PAN3 PAPOLA PARP8 PBX3 PCDHA1 PCDHA10 PCDHA11 PCDHA12 PCDHA13 PCDHA2 PCDHA3 PCDHA4 PCDHA5 PCDHA6 PCDHA7 PCDHA8 PCDHA9 PCDHAC1 PCDHAC2 PFN2 PGBD5 PHF2 PHF6 PHLPP2 PKN2 PLAG1 PLAGL2 PLEKHA3 PLEKHM1 PLXNA1 POLQ PPP1R10 PPP3R1 PPP6C PRDM4 PRDM8 PRR16 PRRG1 PRRX1 PTPRD PURA PURB RAB11A RAB11FIP1 RAB22A RAB5C RAB6A RAB6C RAB7A RABEP1 RABGAP1 RAD23B RALGDS RAPGEFL1 RASSF2 RBBP6 RBBP7 RBL1 RBM33 RECK REEP3 RGL1 RGMA RHOC RNF38 RNF6 RORB RPS6KA1 RPS6KA3 RPS6KA5 RRAGD RSBN1 RSBN1L RSRC2 RTN1 RUNX1 SAR1B SCRT2 SDC1 SEC62 SENP1 SLC22A23 SLC2A4 SLITRK3 SMAD2 SNRK SNX5 SP3 SPOP SS18L1 SSX2IP ST8SIA2 SUCO SUV39H1 SYDE1 SYNC TAL1 TAOK2 TAPT1 TARDBP TBC1D8B TENM2 TENT5C TESK2 TET1 TFAP4 TIAM1 TIPARP TLE4 TMEM260 TMUB2 TNFAIP1 TNKS2 TOX TP53INP1 TP53INP2 TP63 TRAPPC14 TRIM36 TRIP11 TRIR TRPS1 TRPV6 TSHZ3 TUSC2 TWF1 TXNIP UBE2B UBE2J1 UBE2Q2 UBE2R2 UBE2W UBE3A UBFD1 UBR3 ULK1 UNKL USP46 VEGFA VLDLR VSX1 WDR20 WDR37 WDR45 WEE1 YOD1 YPEL2 YTHDF3 YWHAZ ZBTB11 ZBTB18 ZBTB4 ZBTB41 ZBTB44 ZBTB47 ZBTB6 ZBTB7A ZBTB9 ZDHHC17 ZDHHC9 ZFHX4 ZFP91 ZFPM2 ZFYVE26 ZKSCAN1 ZMYND11 ZNF2 ZNF385A ZNF436 ZNF697 ZNF800 ZNFX1 ZRANB1

Column: pone.0011780.s002.xls-Folha1-Unnamed_35
Genes (154): ABCG1 ABTB3 ACTG1 ADGRL1 ANK2 ANK3 ANKFY1 APPBP2 ARHGAP12 ARIH2 ARK2C ARNT ARRDC3 ASXL1 BACH2 BAZ2B BCL2L11 BCL2L2 BCL6 BDNF BICD2 BTRC CADM1 CAMK2G CDIP1 CELF6 CEP350 CNNM4 CNOT6 COPS7B CRK CSMD1 CTDSPL CTNNBIP1 CYTH1 DAZAP1 DLGAP2 DOCK11 E2F3 E2F7 EBF2 ELAVL2 ELAVL3 ELOVL6 EPHA4 EPHA8 ERI3 ESRRG FHL3 FIGN FLT1 FNBP1L FXR2 GABRB2 GALNT1 GATA6 GOLGA3 GPR3 GRIN3A GRM3 GTF2H1 H3-3B HAS3 HCN1 HIVEP2 HNRNPK HOXA1 HOXA3 HOXB3 HOXD10 HS6ST2 ID1 ID4 IL1RAPL1 ITGB8 ITSN1 KCNA1 KCTD16 KL KLC2 KLF11 KLF13 KLF4 LHFPL4 LTBP1 MAPKBP1 MAPRE1 MDGA2 MTF1 MTMR3 MYBL1 NAA15 NACC1 NCOA6 NCOR2 NFASC NFAT5 NFIX NONO NR4A3 NR5A2 NRP2 ONECUT2 PAFAH1B1 PALM2AKAP2 POMT2 POPDC2 PPP1R14C PRRT3 PUM2 PURB RAP2A RB1CC1 RPRD1A RYBP SCARB2 SCN3A SDC1 SETD5 SHANK3 SHC1 SIX4 SLC25A1 SLC38A2 SLC41A2 SMAP1 SNX4 SOBP SON SRSF1 SVOP TBX5 TENM2 TENT4B TFAP2C TIAM1 TMEM121B TMEM183A TMEM260 TMOD1 TNRC6B TRA2B TRIM2 TRIM39 USF2 USP46 WDR26 WNK3 XRN1 YOD1 ZFP36L1 ZMYND11 ZNF367 ZNF608

Column: pone.0011780.s002.xls-Folha1-Unnamed_37
Genes (147): ABCB9 ACSL6 ACVR2A ADCY9 AQP4 ARHGAP28 BACH1 BIRC6 BLOC1S6 CALM1 CALM3 CASK CBFA2T3 CCDC47 CCM2L CCND2 CCNJ CDKN1B CDV3 CDYL CELF2 CEP350 CHRD COL1A1 COL1A2 COL24A1 COL3A1 CPD CPEB3 CPM DDX19A DDX19B DENND6A DICER1 DOC2A DOCK3 DORIP1 ELF4 EPC2 EPHA7 EPS15 ERG ERLIN2 EYA4 FNIP1 GAN GAS7 GATA6 GCNT4 GGA3 HAND1 HLF HMGA1 HMGA2 HOOK1 HOXA1 HOXA5 HOXA9 HOXB6 HOXB7 HOXC8 ID1 IGDCC4 IGF2BP1 IGF2BP3 ING5 JAZF1 KATNBL1 LARP4 LCOR LCORL LIN28A LIN28B LRP1B LRP4 LRRC17 LRRTM3 LTN1 MAP4K3 MECP2 MGAT4A MIEF1 NHS NKAPD1 NME4 NR2C2 NRAS NRK NRXN1 OPCML OSMR OTX1 PBX3 PCDH19 PDGFRA PHF20 PHF6 PLPP6 POMT2 PPP1R12B PPP1R15B PPP1R16B PPP6R2 RAD23B RANBP10 RANBP2 RAPGEF5 RBM26 RCC2 RDX RGL2 RICTOR RIOK3 RNF5 RSPO2 SCHIP1 SCRT2 SDCBP SLC31A1 SLC35F4 SLC9A6 SMARCC1 SMCR8 SNX16 SOCS4 SORCS1 SOX11 SOX12 SSR1 SYT9 TENM1 TMEM121B TRERF1 TSPAN12 UHRF2 USP15 USP25 VSNL1 WDR37 YOD1 ZBTB26 ZCCHC3 ZDHHC21 ZMYND11 ZNF148 ZNF281 ZNF385B

Column: pone.0011780.s002.xls-Folha1-Unnamed_39
Genes (208): ACVR2B ADAMTS5 ADAMTS6 ADCY3 AEBP2 AFF4 AKIRIN1 AMD1 ANP32A ARHGAP32 ARHGEF11 ARID2 ARMC1 ATXN1 AZIN1 BCAN BICD2 BNC2 BNIP2 BOLL BRCA1 BRD10 BRI3 BRWD1 BTBD7 BTG2 C19orf47 C1QL1 CALU CBFA2T2 CBX1 CDK14 CDK19 CELF2 CEMIP2 CERS2 CFL2 CHD1 CITED2 CNIH1 COLQ CREB5 CSDE1 CTDSPL2 DACH1 DAG1 DAZAP2 DCAF8 DCUN1D3 DEDD DESI2 DNAJA2 DNAJB14 DNMT3A DOCK4 DPYSL3 DUSP9 DYNC1LI2 DYNLL2 EIF4A2 ELFN2 EP300 ETNK1 FAM167A FAM76B FAM91A1 FEM1C FKBP2 FMR1 FOXA1 FOXO3 FUBP1 FUBP3 FXR1 GMFB GNB1 H2AZ1 H3-3B HAO1 HBEGF HIC2 HMGA2 HMGXB4 HNRNPH1 HNRNPM HNRNPU ID1 ILRUN ISL1 ITGA9 JPT1 KCNA6 KCNJ12 KCNJ2 KCNK2 KSR2 LARGE1 LIN28B LIN9 LRRC55 LRRFIP1 LSM11 MAF MAPK1 MECP2 MEPCE MEX3B MEX3C MIDEAS MMP16 MYCBP2 NCALD NDRG4 NEIL2 NET1 NFAT5 NFIB NFYA NLK NMNAT2 NOVA1 NPAS4 NR4A2 NREP NSD3 OLFM1 OSBPL8 PAIP2 PALM2AKAP2 PAPOLA PCDH10 PCGF3 PDE7B PEA15 PFN2 PHF12 PHF20L1 PLXND1 PNN POM121 PPM1G PPP1R12A PPP2R5C PRICKLE2 PRKD1 PRP4K PTBP2 PURB PXN QTMAN RAB15 RAB28 RASA1 RBFOX1 RDX RFX3 RGS7BP RTN4 SALL1 SAP30L SATB2 SCN1A SCN3A SEC24A SEC62 SEMA4G SEMA6A SEPHS1 SETD5 SIRT1 SIX4 SLC30A6 SLC6A1 SOX11 SOX4 SOX5 SOX6 SPPL3 SPRED1 SPRY1 SPTSSA SRGAP3 SRSF1 SRSF10 SSH2 ST18 TAF15 TAF4 TCF7L1 TIMM9 TJAP1 TLN2 TMEFF1 TRIB2 TRIM2 TSC22D3 TUT4 USP15 USP9X VDAC2 WT1 YWHAG ZBTB18 ZEB2 ZFC3H1 ZFYVE1 ZHX1 ZNF644
